Paper: PMC9865225
Source: Rummagene, which extracts columns of genes from supplementary tables. Genes are given as human symbols even where the study used another organism, and not in the table's order.

Column: ijms-24-01744.nxml--Kinocidins
Caption: in human platelets, with this opinion we summarize their most important microbicidal activity in **Table 1**  Key kinocidins in human platelets and target microorganisms. Adapted from Aquino-Domínguez et al. [44]CXCL1CXCL2CXCL3CXCL4CXCL6CXCL7CXCL7 (fragment TC-1)CXCL7 (fragment TC-2)CXCL12CXCL14CCL5CCL15CCL17
Genes (11): CCL5, CCL17, CXCL3, PPBP, PF4, CXCL2, CXCL14, CCL15, CXCL12, CXCL6, CXCL1
